Paper: PMC12073668
Gene lists read by software from the paper's tables and supplementary files (Rummagene). Names were converted to human gene symbols, whatever the organism studied; row order is not kept.

Column: nutrients-17-01444.nxml-Table_1-Gene
Genes (8): CCNH, TAF9, ITPR1, PCSK2, WFS1, GRN, EFNA5, APC
